Paper: PMC5133482
Source: Rummagene, which extracts columns of genes from supplementary tables. Genes are given as human symbols even where the study used another organism, and not in the table's order.

Column: 12919_2016_Article_47.nxml--Known_gene
Caption: observed and expected P values for 2 analysis models. The genomic inflation factors were **1**  SNPs associated with SBP and DBP in both analysis modelsPSMB2CNTNAP2CDC42BPGFAM155ASLFN12
Genes (5): SLFN12, PSMB2, CNTNAP2, NALF1, CDC42BPG
